Paper: PMC8927907 (part 3 of 7)
Gene lists read by software from the paper's tables and supplementary files (Rummagene). Names were converted to human gene symbols, whatever the organism studied; row order is not kept.

Column: mmc10.xlsx-23_darkturquoise_Cluster_Genes-hgnc_symbol
Caption: Table S9. Down_Neg WGCNA Clusters Functional Annotation, related to Figure 4A
Genes (55): ARPC3, ATP6V0E1, BRK1, C14orf119, CKS1B, CKS2, CNIH4, DAD1, ECHDC1, ECI2, EIF4E2, GEMIN2, GEMIN6, HTATIP2, LAMTOR5, MAT2B, MEA1, METTL2B, MLX, MNAT1, MOSPD1, MRPL45, MRPS31, MTFR1, NEDD8, OSTF1, OXNAD1, PARK7, PCGF1, PDZD11, PEX13, PHB1, PLRG1, POLR1C, POLR2G, PRKAG1, PSMC6, RNFT1, SDHD, SKA2, SNRPD3, SNX6, SRSF7, SSR2, SUV39H2, TAF12, TAF9, THAP1, TIMM21, TIMM8A, TMA16, UBE2E1, VDAC3, VTI1B, ZCCHC9

Column: mmc10.xlsx-41_mediumpurple3_Cluster_Genes-ensembl_gene_id; mmc10.xlsx-41_mediumpurple3_Cluster_Genes-hgnc_symbol
Caption: Table S9. Down_Neg WGCNA Clusters Functional Annotation, related to Figure 4A
Genes (16): ATXN2, DZANK1, EZH1, GABBR1, KLHL3, MAP3K12, NAA40, RALGPS1, STARD9, ZNF445, ZNF589, ZNF605, ZNF785, ZNF793, ZNF814, ZSCAN30

Column: mmc10.xlsx-34_darkmagenta_Cluster_Genes-ensembl_gene_id; mmc10.xlsx-34_darkmagenta_Cluster_Genes-hgnc_symbol
Caption: Table S9. Down_Neg WGCNA Clusters Functional Annotation, related to Figure 4A
Genes (32): APEX1, BYSL, DPH2, DUS2, EIF5A, EIF6, ERAL1, FBL, FJX1, GPATCH4, HNRNPAB, HNRNPF, LYAR, MRTO4, NLE1, NOL6, NOP16, NOP2, NOP56, PES1, PPM1G, PRELID1, PSMC3, PSMC4, PSMD4, RRP9, RRS1, SRM, TIMM50, URB2, WDR46, YBX1

Column: mmc10.xlsx-29_saddlebrown_Cluster_Genes-ensembl_gene_id; mmc10.xlsx-29_saddlebrown_Cluster_Genes-hgnc_symbol
Caption: Table S9. Down_Neg WGCNA Clusters Functional Annotation, related to Figure 4A
Genes (40): ABCF2, AHSA1, BMS1, CASC3, COA7, CSTF2, CTPS1, DNAJC11, HNRNPA3, HSPH1, INO80, ISG20L2, LSG1, MCM3, METTL1, NAT10, NCOA5, NOLC1, NOM1, NSMAF, NUP188, PDCD11, PITRM1, POLR1A, PRMT5, PRPF4, PVR, RBM28, RIOK1, SLC35B4, SLC5A6, SLC7A6, SRP68, SRSF1, TSR1, TTPAL, URB1, UTP20, WDR3, XPO5

Column: mmc10.xlsx-42_lightcyan1_Cluster_Genes-ensembl_gene_id; mmc10.xlsx-42_lightcyan1_Cluster_Genes-hgnc_symbol
Caption: Table S9. Down_Neg WGCNA Clusters Functional Annotation, related to Figure 4A
Genes (16): ADM, AK4, ALDOC, BNIP3, CITED2, FAM110B, HILPDA, KCTD11, MAP2K1, NDRG1, PFKFB4, PLOD2, PPP1R3B, SIAH2, STC2, ZNF395

Column: mmc10.xlsx-15_midnightblue_Cluster_Genes-ensembl_gene_id
Caption: Table S9. Down_Neg WGCNA Clusters Functional Annotation, related to Figure 4A
Genes (117): AACS, ABCA2, ABCC8, ABLIM2, ADAMTS2, APBB3, ARHGEF17, ARID3A, BRSK1, C1QTNF6, C1orf56, CACNA1H, CAMTA2, CBX7, CDC25B, CELF3, CELSR2, CERK, CLSTN3, CMIP, CRELD1, CRYBA2, CSTPP1, CYP27A1, DCAKD, DCTN1, DENND1A, DISP2, EPN2, FAM174B, FKRP, GDI1, GNAI2, GOLGA3, HAP1, HDAC5, HECTD4, IFFO1, JAKMIP1, KCNA5, KCNJ11, L1CAM, LRFN3, LRP4, MAN1C1, MANEAL, MAP4K2, MAPKBP1, MAST1, MAST3, MCF2L, MTCL2, NAPA, NAT14, NAV1, NCDN, NCKIPSD, NDN, NEURL1, NISCH, NPTX2, NUP210, PARVB, PCNT, PEPD, PGBD5, PI4KA, PLXNA2, POFUT2, PPP1R37, PRAF2, PRDM11, PREX1, QDPR, QSOX2, RAB11FIP3, RAB26, RAB3A, RASD1, RPH3AL, RTN2, RXRA, SAMD11, SEC16A, SH3PXD2A, SIPA1L3, SLC29A4, SLC46A1, SMPD3, SPIRE2, SPRYD3, SREBF1, TAOK2, TBC1D17, TBC1D24, TMEM108, TMEM39B, TMEM80, TNPO2, TNS2, TOM1L2, TRAPPC9, TRERF1, TRO, UAP1L1, UBE2O, UCP2, VASH1, WNT4, WRNIP1, WWC3, XRCC1, ZBTB46, ZNF76, ZNF784, ZNF862, ZSCAN18

Column: mmc10.xlsx-15_midnightblue_Cluster_Genes-hgnc_symbol
Caption: Table S9. Down_Neg WGCNA Clusters Functional Annotation, related to Figure 4A
Genes (118): AACS, ABCA2, ABCC8, ABLIM2, ADAMTS2, APBB3, ARHGEF17, ARID3A, BRSK1, C1QTNF6, C1orf56, CACNA1H, CAMTA2, CBX7, CDC25B, CELF3, CELSR2, CERK, CLSTN3, CMIP, CRELD1, CRYBA2, CSTPP1, CYP27A1, DCAKD, DCTN1, DENND1A, DISP2, EPN2, FAM174B, FKRP, GDI1, GNAI2, GOLGA3, HAP1, HDAC5, HECTD4, IFFO1, JAKMIP1, KCNA5, KCNJ11, L1CAM, LRFN3, LRP4, MAN1C1, MANEAL, MAP4K2, MAPKBP1, MAST1, MAST3, MCF2L, MTCL2, NAPA, NAT14, NAV1, NCDN, NCKIPSD, NDN, NEURL1, NISCH, NPTX2, NUP210, PARVB, PCNT, PEPD, PGBD5, PI4KA, PLXNA2, POFUT2, PPP1R37, PRAF2, PRDM11, PREX1, PRRC2B, QDPR, QSOX2, RAB11FIP3, RAB26, RAB3A, RASD1, RPH3AL, RTN2, RXRA, SAMD11, SEC16A, SH3PXD2A, SIPA1L3, SLC29A4, SLC46A1, SMPD3, SPIRE2, SPRYD3, SREBF1, TAOK2, TBC1D17, TBC1D24, TMEM108, TMEM39B, TMEM80, TNPO2, TNS2, TOM1L2, TRAPPC9, TRERF1, TRO, UAP1L1, UBE2O, UCP2, VASH1, WNT4, WRNIP1, WWC3, XRCC1, ZBTB46, ZNF76, ZNF784, ZNF862, ZSCAN18

Column: mmc10.xlsx-1_turquoise_Cluster_Genes-ensembl_gene_id
Caption: Table S9. Down_Neg WGCNA Clusters Functional Annotation, related to Figure 4A
Genes (1015): ABAT, ABCC5, ABCG1, ABHD10, ABHD15, ABI2, ABTB3, ACADM, ACAT1, ACLY, ACSL1, ACSL6, ACTR3B, ACVR1C, ACYP1, ADAM22, ADAMTSL2, ADAP2, ADCY1, ADGRG2, ADGRV1, ADIPOR1, AGO3, AHI1, AIDA, AIG1, AKAP11, AKAP6, AKT3, AKTIP, ALCAM, ALDH1A1, ALDH5A1, ALDH9A1, ALG11, ALG2, ALPK3, AMIGO1, ANGEL1, ANK2, ANKH, ANO5, ANXA6, AP1G1, AP1S2, AP2B1, APBB2, APH1B, APPL2, ARB2A, ARFGEF3, ARG2, ARHGAP35, ARHGAP44, ARHGEF9, ARID5B, ARL10, ARL15, ARL3, ARL4D, ARMCX1, ARNT2, ASAP1, ASB1, ASPHD2, ASPNAT, ASXL3, ATL1, ATP2B1, ATP6AP2, ATP6V0A1, ATP6V1B2, ATP6V1E2, ATP8A1, ATP8B2, ATP9A, ATPAF1, ATRNL1, AXIN2, B3GALNT1, B4GALT6, B4GAT1, BACE1, BCHE, BCL2L13, BCL2L2, BCL9, BCOR, BEND6, BEX1, BICD1, BLMH, BMP5, BTBD3, C11orf71, C12orf76, C14orf132, C14orf93, C17orf75, C22orf39, CA11, CA8, CABLES1, CACNA1C, CACNA2D1, CACNB2, CACYBP, CADM1, CADPS, CALM1, CAMK2N1, CAND1, CANX, CAPN13, CAPRIN1, CASD1, CCDC158, CCDC181, CCDC184, CCDC88A, CD200, CD22, CD302, CD36, CDADC1, CDC40, CDC42EP3, CDC5L, CDH2, CDK5R1, CDKN1B, CDKN2C, CDS2, CELF2, CELSR3, CEP126, CEP250, CEP41, CEP63, CEP85, CERS6, CFAP20DC, CHCHD7, CHD5, CHGA, CHGB, CHIC1, CHL1, CHM, CHRNB2, CHST9, CHUK, CLCN4, CLGN, CLIP4, CLOCK, CLSTN2, CLTC, CLTCL1, CMTM8, CNIH3, CNKSR2, CNNM2, CNPY2, CNRIP1, CNTN1, COG1, COMMD9, COPB1, CPD, CPE, CPNE3, CPT1C, CRACDL, CREB3L2, CREBL2, CRMP1, CSGALNACT1, CSRNP3, CUX1, CYB561D1, CYFIP2, CYP2U1, DAAM1, DACH1, DCBLD1, DCK, DDC, DDX25, DENND5B, DEPTOR, DHRS2, DIP2C, DIRAS1, DIRAS2, DIRAS3, DLG2, DNAH5, DNAJB9, DNAJC12, DNAJC14, DNAJC6, DNER, DNM1L, DNM3, DOCK10, DOCK11, DOCK3, DPP4, DPYSL2, DR1, DTNB, DYNC1I1, DYNLL2, DZIP3, ECD, EDARADD, EDIL3, EFNA5, EFR3B, EHD3, EIF2AK1, EIF4ENIF1, ELAPOR1, ELAVL4, ELMO1, ELMO2, ELOVL4, ELOVL5, ELP4, EMB, EMP2, ENDOD1, ENO2, ENPP1, ENPP2, ENTPD1, ENTPD3, EPB41L3, EPHX2, ESR1, ETFDH, ETV1, EXOC2, EXOC8, EXPH5, FADS1, FADS2, FAM120AOS, FAM120C, FAM161A, FAM167A, FAM168A, FAM169A, FAM171B, FAM184A, FAM20B, FAM216A, FAM219A, FAM220A, FAM228B, FAM229B, FANCF, FAP, FAXC, FBXL17, FBXL2, FBXO10, FBXO41, FBXW8, FGF12, FGGY, FICD, FITM2, FIZ1, FLCN, FLVCR1, FMN2, FOXO1, FOXP2, FOXRED2, FRZB, FSD1L, FSTL5, FXYD6, FZD3, GABRB3, GABRG2, GAD2, GALNT11, GBA1, GCH1, GCNT1, GDA, GDAP1, GDF11, GFOD1, GFOD2, GFPT1, GGA2, GJD2, GKAP1, GLCCI1, GLRA3, GLT8D1, GLT8D2, GNAI1, GNAO1, GNB5, GNG2, GNPDA1, GOLGA2, GPD1L, GPM6A, GPR135, GPR158, GPR27, GPRASP1, GPX3, GREB1, GRIA2, GRIA3, GRIA4, GRIK2, GRIN2A, GRK4, GRSF1, GSE1, GSPT2, GSTO2, GYG2, GZF1, HABP4, HACD3, HACE1, HADH, HAX1, HCFC2, HDAC9, HECTD2, HECW2, HERC5, HIVEP3, HLCS, HLTF, HMGB3, HMGCLL1, HMGN5, HOOK1, HPSE, HS6ST2, HS6ST3, HSDL1, HSPA4L, HTATSF1, IAPP, ICA1L, ID4, IDNK, IDS, IFIT5, IFT38, IGF2, IGSF11, IKZF4, IL10RA, IL17RB, IL20RA, IL6R, ILDR2, INA, ING2, INPP4A, INPP5F, INSM1, IQSEC1, IRAK1BP1, ISOC1, ITPR1, JADE2, JAKMIP2, JAM3, JAZF1, JPH1, JPH3, KAT2B, KATNAL1, KBTBD3, KBTBD6, KBTBD7, KCNAB1, KCNB1, KCNB2, KCNJ3, KCNJ6, KCNMA1, KCTD12, KDM1B, KIAA1328, KIAA1549L, KIF13A, KIF21A, KIF3A, KIF5A, KIF5C, KIRREL3, KLF12, KLHL2, KLHL29, KLHL42, KPNA5, KSR2, L2HGDH, LCLAT1, LCMT2, LCORL, LDB2, LDLRAD3, LDLRAD4, LEPR, LGALSL, LIG4, LIMCH1, LIX1L, LMAN1, LMBRD2, LONRF2, LOXL4, LRCH2, LRP11, LRRC4, LRRC42, LRRC49, LRRC8D, LSAMP, LYST, MACROD2, MADD, MAF, MAFB, MAGED1, MAGED2, MAGEE1, MAGI2, MAML3, MAN1A1, MAP1A, MAP1B, MAP6D1, MAP7D2, MAPK10, MAPK4, MAPK9, MAPRE2, MARK1, MBNL3, MBOAT2, MBP, MCC, MCF2L2, MCUR1, MDC1, MEGF9, MEIS2, METTL16, MFAP3L, MGAT4A, MICU3, MIMS2, MKKS, MKLN1, MLLT11, MMP16, MMRN1, MOB1B, MORN4, MPHOSPH8, MPP1, MPP2, MRAP2, MRPL49, MSH6, MSI2, MTMR3, MTSS1, MTURN, MTUS2, MXRA7, MYH10, MYO5A, MYT1L, NAA20, NAAA, NAB1, NALCN, NALF1, NANOS1, NAP1L2, NAP1L3, NAP1L5, NAPB, NBEA, NCALD, NCAM1, NCAPD3, NDEL1, NDFIP1, NDRG4, NEBL, NECAB1, NEFH, NEFM, NEGR1, NEK1, NEO1, NEUROD1, NFE2L1, NGRN, NIPA1, NIPSNAP3A, NKX2-2, NLK, NLRP1, NMNAT2, NMNAT3, NOL4, NOL4L, NOVA1, NOVA2, NPAS3, NPTN, NR3C2, NRCAM, NRDE2, NRXN1, NSG1, NSL1, NT5DC3, NTPCR, NUAK1, NUCB2, NUDT3, NXPE3, OAZ2, OCRL, OLFM1, OSBPL10, OSBPL6, OTUD3, OXCT1, PABIR2, PACRG, PAFAH1B1, PAFAH1B2, PAK3, PALLD, PAM, PAPPA2, PAPSS2, PARM1, PARP9, PAX6, PBX3, PCDH10, PCDH17, PCDH7, PCDHAC1, PCDHAC2, PCK1, PCLO, PCP4, PCSK1, PCYOX1L, PDCL, PDE3B, PDE4D, PDE4DIP, PDE6B, PDE8B, PDGFRL, PDHB, PDK4, PDZD2, PEG10, PEG3, PER3, PEX11B, PEX5L, PFKFB2, PFKM, PFN2, PGAP1, PGBD1, PGR, PGRMC2, PHAF1, PHKA1, PHTF2, PHYHIPL, PI4K2B, PIGP, PIGX, PIK3R3, PIP4K2B, PKIA, PLAGL1, PLCB1, PLCB4, PLCE1, PLCH2, PLCL2, PLK2, PLXNC1, PNMA1, PNMA2, POPDC1, PPIL6, PPM1E, PPM1H, PPM1K, PPM1L, PPM1M, PPME1, PPP1R14C, PPP1R21, PPP2R1B, PPP2R2B, PPP3CB, PPT1, PRICKLE2, PRIM1, PRIMPOL, PRKACB, PRKAR1A, PRKAR2B, PRKCE, PRKCH, PRPF8, PRPS1, PRPSAP2, PRRC1, PRUNE2, PSIP1, PTCH1, PTEN, PTPN13, PTPN20, PTPN3, PTPRJ, PTPRT, PXK, PXMP4, QPCT, R3HDM1, RAB15, RAB29, RAB39B, RAB3B, RAB3C, RAB3IP, RAB6A, RAB6B, RAB9B, RAD51D, RANBP6, RAP1GDS1, RAP2A, RAPGEF4, RASGRF1, RASGRF2, RASGRP1, RASSF5, RAVER2, RBM23, RBM26, RCAN2, RCAN3, RCBTB2, RCOR3, RECK, REEP1, REPS1, RERE, RGL1, RGS16, RGS17, RGS4, RGS9, RHOBTB3, RIMKLA, RIMS2, RIN2, RNF130, RNF150, RNF157, RNF216, RNLS, ROBO1, ROBO2, ROR1, RORB, RPA2, RPS6KA6, RRAGD, RSPH1, RTN1, RTN3, RTN4, RUNDC1, RUNX1T1, SAMD5, SARM1, SART3, SAYSD1, SCAI, SCAMP1, SCAMP5, SCAPER, SCD, SCD5, SCG2, SCG3, SCG5, SCML2, SCN1B, SCN8A, SCRN1, SDC2, SDHAF4, SEC14L1, SEC22B, SEC24D, SEC62, SEMA5A, SEMA6D, SERGEF, SERP2, SERPINI1, SERTM1, SESN1, SESN3, SEZ6L, SFMBT2, SGCB, SGIP1, SGPP2, SGTB, SH3GL2, SH3KBP1, SHROOM2, SIDT1, SIK2, SIK3, SIL1, SIMC1, SIPA1L2, SIRAL2, SLC16A12, SLC16A9, SLC17A5, SLC17A6, SLC18A2, SLC22A15, SLC23A2, SLC25A12, SLC25A44, SLC26A2, SLC2A12, SLC2A13, SLC2A2, SLC30A4, SLC30A8, SLC35G2, SLC39A6, SLC45A3, SLC4A10, SLC4A8, SLC6A4, SLC7A14, SLC7A2, SLC7A8, SLC8A1, SLC8A3, SLC9A6, SLC9A9, SLCO5A1, SMARCA1, SMARCA2, SMARCA5, SMG7, SMG8, SMIM24, SMOC1, SNAP91, SNCA, SNRPN, SNX29, SOBP, SORL1, SOWAHA, SOX5, SPC25, SPIN4, SPRED3, SRD5A1, SRGAP3, SRSF12, SSBP2, SSR1, SSX2IP, ST18, ST3GAL5, ST3GAL6, ST6GALNAC5, ST8SIA3, ST8SIA4, STAT4, STAT5B, STAU2, STIM2, STK32B, STK33, STMN2, STX16, STX1A, STXBP1, STXBP5, STXBP5L, SUGP2, SULT4A1, SUOX, SUPT6H, SUSD4, SV2A, SVIP, SYBU, SYNGAP1, SYNJ1, SYNM, SYNPO2, SYT11, SYT14, SYT16, SYT4, SYT7, TAGLN3, TANGO2, TAPT1, TBC1D19, TBC1D30, TBC1D4, TBL1X, TCEAL2, TCEAL4, TCTA, TCTN1, TDRD9, TDRP, TENM3, TENM4, TERF2IP, TGFBR3, THAP10, THBD, THRB, THYN1, TIAM1, TIGD2, TIMP2, TK2, TM9SF2, TMCC3, TMED8, TMEM107, TMEM130, TMEM132B, TMEM132D, TMEM135, TMEM150C, TMEM164, TMEM176A, TMEM178B, TMEM196, TMEM200A, TMEM231, TMEM236, TMEM263, TMEM33, TMEM38A, TMEM60, TMEM63C, TMEM64, TMOD2, TMX4, TNFRSF11A, TNR, TOPORS, TOX3, TP53RK, TPD52, TPP1, TPPP, TRAK1, TRIM2, TRIM37, TRIM4, TRMT2B, TRPC1, TRPC4, TSC22D1, TSC22D3, TSHZ1, TSHZ3, TSPAN12, TSPAN2, TSPAN5, TSPAN7, TSPYL2, TSPYL4, TSPYL5, TSR2, TTC3, TTC5, TTC7B, TTC8, TTLL7, TTR, TUB, TULP4, TUSC3, TWSG1, TXLNA, TXNDC15, UBAP2L, UBE2D4, UBE3D, UBE4A, UBN1, UBQLN2, UCHL1, UCHL5, ULK2, UNC13A, UNC5D, UNC80, UPF3B, UPRT, USP11, USP2, USP8, VAMP2, VAMP4, VAPB, VAT1L, VEGFA, VMA21, VOPP1, VPS11, VPS33A, VPS37A, VWA5A, WDR17, WDR7, WDR76, WNK3, WNT9A, WSB2, XKR4, XKR7, YIPF6, YTHDF3, YWHAH, ZBED5, ZBTB25, ZBTB4, ZC3H6, ZCCHC14, ZDHHC14, ZFAND4, ZFP28, ZFP92, ZFTA, ZFYVE9, ZHX3, ZMAT3, ZNF10, ZNF133, ZNF174, ZNF180, ZNF181, ZNF25, ZNF324, ZNF331, ZNF365, ZNF37A, ZNF385D, ZNF462, ZNF516, ZNF518B, ZNF529, ZNF544, ZNF569, ZNF571, ZNF582, ZNF585B, ZNF614, ZNF618, ZNF620, ZNF667, ZNF697, ZNF770, ZNF772, ZNF813, ZNF827, ZXDA

Column: mmc10.xlsx-1_turquoise_Cluster_Genes-hgnc_symbol
Caption: Table S9. Down_Neg WGCNA Clusters Functional Annotation, related to Figure 4A
Genes (1016): ABAT, ABCC5, ABCG1, ABHD10, ABHD15, ABI2, ABTB3, ACADM, ACAT1, ACLY, ACSL1, ACSL6, ACTR3B, ACVR1C, ACYP1, ADAM22, ADAMTSL2, ADAP2, ADCY1, ADGRG2, ADGRV1, ADIPOR1, AGO3, AHI1, AIDA, AIG1, AKAP11, AKAP6, AKT3, AKTIP, ALCAM, ALDH1A1, ALDH5A1, ALDH9A1, ALG11, ALG2, ALPK3, AMIGO1, ANGEL1, ANK2, ANKH, ANO5, ANXA6, AP1G1, AP1S2, AP2B1, APBB2, APH1B, APPL2, ARB2A, ARFGEF3, ARG2, ARHGAP35, ARHGAP44, ARHGEF9, ARID5B, ARL10, ARL15, ARL3, ARL4D, ARMCX1, ARNT2, ASAP1, ASB1, ASPHD2, ASPNAT, ASXL3, ATL1, ATP2B1, ATP6AP2, ATP6V0A1, ATP6V1B2, ATP6V1E2, ATP8A1, ATP8B2, ATP9A, ATPAF1, ATRNL1, AXIN2, B3GALNT1, B4GALT6, B4GAT1, BACE1, BCHE, BCL2L13, BCL2L2, BCL9, BCOR, BEND6, BEX1, BICD1, BLMH, BMP5, BTBD3, C11orf71, C12orf76, C14orf132, C14orf93, C17orf75, C22orf39, CA11, CA8, CABLES1, CACNA1C, CACNA2D1, CACNB2, CACYBP, CADM1, CADPS, CALM1, CAMK2N1, CAND1, CANX, CAPN13, CAPRIN1, CASD1, CCDC158, CCDC181, CCDC184, CCDC88A, CD200, CD22, CD302, CD36, CDADC1, CDC40, CDC42EP3, CDC5L, CDH2, CDK5R1, CDKN1B, CDKN2C, CDS2, CELF2, CELSR3, CEP126, CEP250, CEP41, CEP63, CEP85, CERS6, CFAP20DC, CHCHD7, CHD5, CHGA, CHGB, CHIC1, CHL1, CHM, CHRNB2, CHST9, CHUK, CLCN4, CLGN, CLIP4, CLOCK, CLSTN2, CLTC, CLTCL1, CMTM8, CNIH3, CNKSR2, CNNM2, CNPY2, CNRIP1, CNTN1, COG1, COMMD9, COPB1, CPD, CPE, CPNE3, CPT1C, CRACDL, CREB3L2, CREBL2, CRMP1, CSGALNACT1, CSRNP3, CUX1, CYB561D1, CYFIP2, CYP2U1, DAAM1, DACH1, DCBLD1, DCK, DDC, DDX25, DENND5B, DEPTOR, DHRS2, DIP2C, DIRAS1, DIRAS2, DIRAS3, DLG2, DNAH5, DNAJB9, DNAJC12, DNAJC14, DNAJC6, DNER, DNM1L, DNM3, DOCK10, DOCK11, DOCK3, DPP4, DPYSL2, DR1, DTNB, DYNC1I1, DYNLL2, DZIP3, ECD, EDARADD, EDIL3, EFNA5, EFR3B, EHD3, EIF2AK1, EIF4ENIF1, ELAPOR1, ELAVL4, ELMO1, ELMO2, ELOVL4, ELOVL5, ELP4, EMB, EMP2, ENDOD1, ENO2, ENPP1, ENPP2, ENTPD1, ENTPD3, EPB41L3, EPHX2, ESR1, ETFDH, ETV1, EXOC2, EXOC8, EXPH5, FADS1, FADS2, FAM120AOS, FAM120C, FAM161A, FAM167A, FAM168A, FAM169A, FAM171B, FAM184A, FAM20B, FAM216A, FAM219A, FAM220A, FAM228B, FAM229B, FANCF, FAP, FAXC, FBXL17, FBXL2, FBXO10, FBXO41, FBXW8, FGF12, FGGY, FICD, FITM2, FIZ1, FLCN, FLVCR1, FMN2, FOXO1, FOXP2, FOXRED2, FRZB, FSD1L, FSTL5, FXYD6, FZD3, GABRB3, GABRG2, GAD2, GALNT11, GBA1, GCH1, GCNT1, GDA, GDAP1, GDF11, GFOD1, GFOD2, GFPT1, GGA2, GJD2, GKAP1, GLCCI1, GLRA3, GLT8D1, GLT8D2, GNAI1, GNAO1, GNB5, GNG2, GNPDA1, GOLGA2, GPD1L, GPM6A, GPR135, GPR158, GPR27, GPRASP1, GPX3, GREB1, GRIA2, GRIA3, GRIA4, GRIK2, GRIN2A, GRK4, GRSF1, GSE1, GSPT2, GSTO2, GYG2, GZF1, HABP4, HACD3, HACE1, HADH, HAX1, HCFC2, HDAC9, HECTD2, HECW2, HERC5, HIVEP3, HLCS, HLTF, HMGB3, HMGCLL1, HMGN5, HOOK1, HPSE, HS6ST2, HS6ST3, HSDL1, HSPA4L, HTATSF1, IAPP, ICA1L, ID4, IDNK, IDS, IFIT5, IFT38, IGF2, IGSF11, IKZF4, IL10RA, IL17RB, IL20RA, IL6R, ILDR2, INA, ING2, INPP4A, INPP5F, INSM1, IQSEC1, IRAK1BP1, ISOC1, ITPR1, JADE2, JAKMIP2, JAM3, JAZF1, JPH1, JPH3, KAT2B, KATNAL1, KBTBD3, KBTBD6, KBTBD7, KCNAB1, KCNB1, KCNB2, KCNJ3, KCNJ6, KCNMA1, KCTD12, KDM1B, KIAA1328, KIAA1549L, KIF13A, KIF21A, KIF3A, KIF5A, KIF5C, KIRREL3, KLF12, KLHL2, KLHL29, KLHL42, KPNA5, KSR2, L2HGDH, LCLAT1, LCMT2, LCORL, LDB2, LDLRAD3, LDLRAD4, LEPR, LGALSL, LIG4, LIMCH1, LIX1L, LMAN1, LMBRD2, LONRF2, LOXL4, LRCH2, LRP11, LRRC4, LRRC42, LRRC49, LRRC8D, LSAMP, LYST, MACROD2, MADD, MAF, MAFB, MAGED1, MAGED2, MAGEE1, MAGI2, MAML3, MAN1A1, MAP1A, MAP1B, MAP6D1, MAP7D2, MAPK10, MAPK4, MAPK9, MAPRE2, MARK1, MBNL3, MBOAT2, MBP, MCC, MCF2L2, MCUR1, MDC1, MEGF9, MEIS2, METTL16, MFAP3L, MGAT4A, MICU3, MIMS2, MKKS, MKLN1, MLLT11, MMP16, MMRN1, MOB1B, MORN4, MPHOSPH8, MPP1, MPP2, MRAP2, MRPL49, MSH6, MSI2, MT-ND6, MTMR3, MTSS1, MTURN, MTUS2, MXRA7, MYH10, MYO5A, MYT1L, NAA20, NAAA, NAB1, NALCN, NALF1, NANOS1, NAP1L2, NAP1L3, NAP1L5, NAPB, NBEA, NCALD, NCAM1, NCAPD3, NDEL1, NDFIP1, NDRG4, NEBL, NECAB1, NEFH, NEFM, NEGR1, NEK1, NEO1, NEUROD1, NFE2L1, NGRN, NIPA1, NIPSNAP3A, NKX2-2, NLK, NLRP1, NMNAT2, NMNAT3, NOL4, NOL4L, NOVA1, NOVA2, NPAS3, NPTN, NR3C2, NRCAM, NRDE2, NRXN1, NSG1, NSL1, NT5DC3, NTPCR, NUAK1, NUCB2, NUDT3, NXPE3, OAZ2, OCRL, OLFM1, OSBPL10, OSBPL6, OTUD3, OXCT1, PABIR2, PACRG, PAFAH1B1, PAFAH1B2, PAK3, PALLD, PAM, PAPPA2, PAPSS2, PARM1, PARP9, PAX6, PBX3, PCDH10, PCDH17, PCDH7, PCDHAC1, PCDHAC2, PCK1, PCLO, PCP4, PCSK1, PCYOX1L, PDCL, PDE3B, PDE4D, PDE4DIP, PDE6B, PDE8B, PDGFRL, PDHB, PDK4, PDZD2, PEG10, PEG3, PER3, PEX11B, PEX5L, PFKFB2, PFKM, PFN2, PGAP1, PGBD1, PGR, PGRMC2, PHAF1, PHKA1, PHTF2, PHYHIPL, PI4K2B, PIGP, PIGX, PIK3R3, PIP4K2B, PKIA, PLAGL1, PLCB1, PLCB4, PLCE1, PLCH2, PLCL2, PLK2, PLXNC1, PNMA1, PNMA2, POPDC1, PPIL6, PPM1E, PPM1H, PPM1K, PPM1L, PPM1M, PPME1, PPP1R14C, PPP1R21, PPP2R1B, PPP2R2B, PPP3CB, PPT1, PRICKLE2, PRIM1, PRIMPOL, PRKACB, PRKAR1A, PRKAR2B, PRKCE, PRKCH, PRPF8, PRPS1, PRPSAP2, PRRC1, PRUNE2, PSIP1, PTCH1, PTEN, PTPN13, PTPN20, PTPN3, PTPRJ, PTPRT, PXK, PXMP4, QPCT, R3HDM1, RAB15, RAB29, RAB39B, RAB3B, RAB3C, RAB3IP, RAB6A, RAB6B, RAB9B, RAD51D, RANBP6, RAP1GDS1, RAP2A, RAPGEF4, RASGRF1, RASGRF2, RASGRP1, RASSF5, RAVER2, RBM23, RBM26, RCAN2, RCAN3, RCBTB2, RCOR3, RECK, REEP1, REPS1, RERE, RGL1, RGS16, RGS17, RGS4, RGS9, RHOBTB3, RIMKLA, RIMS2, RIN2, RNF130, RNF150, RNF157, RNF216, RNLS, ROBO1, ROBO2, ROR1, RORB, RPA2, RPS6KA6, RRAGD, RSPH1, RTN1, RTN3, RTN4, RUNDC1, RUNX1T1, SAMD5, SARM1, SART3, SAYSD1, SCAI, SCAMP1, SCAMP5, SCAPER, SCD, SCD5, SCG2, SCG3, SCG5, SCML2, SCN1B, SCN8A, SCRN1, SDC2, SDHAF4, SEC14L1, SEC22B, SEC24D, SEC62, SEMA5A, SEMA6D, SERGEF, SERP2, SERPINI1, SERTM1, SESN1, SESN3, SEZ6L, SFMBT2, SGCB, SGIP1, SGPP2, SGTB, SH3GL2, SH3KBP1, SHROOM2, SIDT1, SIK2, SIK3, SIL1, SIMC1, SIPA1L2, SIRAL2, SLC16A12, SLC16A9, SLC17A5, SLC17A6, SLC18A2, SLC22A15, SLC23A2, SLC25A12, SLC25A44, SLC26A2, SLC2A12, SLC2A13, SLC2A2, SLC30A4, SLC30A8, SLC35G2, SLC39A6, SLC45A3, SLC4A10, SLC4A8, SLC6A4, SLC7A14, SLC7A2, SLC7A8, SLC8A1, SLC8A3, SLC9A6, SLC9A9, SLCO5A1, SMARCA1, SMARCA2, SMARCA5, SMG7, SMG8, SMIM24, SMOC1, SNAP91, SNCA, SNRPN, SNX29, SOBP, SORL1, SOWAHA, SOX5, SPC25, SPIN4, SPRED3, SRD5A1, SRGAP3, SRSF12, SSBP2, SSR1, SSX2IP, ST18, ST3GAL5, ST3GAL6, ST6GALNAC5, ST8SIA3, ST8SIA4, STAT4, STAT5B, STAU2, STIM2, STK32B, STK33, STMN2, STX16, STX1A, STXBP1, STXBP5, STXBP5L, SUGP2, SULT4A1, SUOX, SUPT6H, SUSD4, SV2A, SVIP, SYBU, SYNGAP1, SYNJ1, SYNM, SYNPO2, SYT11, SYT14, SYT16, SYT4, SYT7, TAGLN3, TANGO2, TAPT1, TBC1D19, TBC1D30, TBC1D4, TBL1X, TCEAL2, TCEAL4, TCTA, TCTN1, TDRD9, TDRP, TENM3, TENM4, TERF2IP, TGFBR3, THAP10, THBD, THRB, THYN1, TIAM1, TIGD2, TIMP2, TK2, TM9SF2, TMCC3, TMED8, TMEM107, TMEM130, TMEM132B, TMEM132D, TMEM135, TMEM150C, TMEM164, TMEM176A, TMEM178B, TMEM196, TMEM200A, TMEM231, TMEM236, TMEM263, TMEM33, TMEM38A, TMEM60, TMEM63C, TMEM64, TMOD2, TMX4, TNFRSF11A, TNR, TOPORS, TOX3, TP53RK, TPD52, TPP1, TPPP, TRAK1, TRIM2, TRIM37, TRIM4, TRMT2B, TRPC1, TRPC4, TSC22D1, TSC22D3, TSHZ1, TSHZ3, TSPAN12, TSPAN2, TSPAN5, TSPAN7, TSPYL2, TSPYL4, TSPYL5, TSR2, TTC3, TTC5, TTC7B, TTC8, TTLL7, TTR, TUB, TULP4, TUSC3, TWSG1, TXLNA, TXNDC15, UBAP2L, UBE2D4, UBE3D, UBE4A, UBN1, UBQLN2, UCHL1, UCHL5, ULK2, UNC13A, UNC5D, UNC80, UPF3B, UPRT, USP11, USP2, USP8, VAMP2, VAMP4, VAPB, VAT1L, VEGFA, VMA21, VOPP1, VPS11, VPS33A, VPS37A, VWA5A, WDR17, WDR7, WDR76, WNK3, WNT9A, WSB2, XKR4, XKR7, YIPF6, YTHDF3, YWHAH, ZBED5, ZBTB25, ZBTB4, ZC3H6, ZCCHC14, ZDHHC14, ZFAND4, ZFP28, ZFP92, ZFTA, ZFYVE9, ZHX3, ZMAT3, ZNF10, ZNF133, ZNF174, ZNF180, ZNF181, ZNF25, ZNF324, ZNF331, ZNF365, ZNF37A, ZNF385D, ZNF462, ZNF516, ZNF518B, ZNF529, ZNF544, ZNF569, ZNF571, ZNF582, ZNF585B, ZNF614, ZNF618, ZNF620, ZNF667, ZNF697, ZNF770, ZNF772, ZNF813, ZNF827, ZXDA

Column: mmc10.xlsx-2_blue_Cluster_Genes-ensembl_gene_id
Caption: Table S9. Down_Neg WGCNA Clusters Functional Annotation, related to Figure 4A
Genes (977): AASDH, AASS, ABCD3, ACACA, ACER2, ACSL3, ACTR10, ACTR3, ACTR6, ACVR1, ADAM10, ADGRL2, ADIPOR2, AFG2A, AGL, AGPAT4, AGPS, AHCYL1, AHCYL2, AIFM1, AK2, AK9, AKAP10, AKAP3, AKAP9, ALDH18A1, ALDH1L2, ALDH6A1, ALG6, ALG8, ALKBH8, AMN1, AMOT, ANAPC1, ANAPC4, ANAPC7, ANKIB1, ANKRD1, ANKRD26, ANKRD44, ANKRD46, ANKRD50, AP3M1, AP4S1, APAF1, APOL6, APOO, APOOL, AQR, ARFGEF1, ARFGEF2, ARFIP1, ARHGAP32, ARHGAP42, ARHGEF2, ARMC10, ARMC8, ARMC9, ARMCX3, ARNT, ARRB1, ARSK, ASCC1, ASCC3, ASRGL1, ATAD2, ATF7, ATF7IP, ATG4C, ATG7, ATM, ATP10D, ATP2C1, ATP6V1D, ATP7A, ATP7B, ATR, ATRN, ATRX, ATXN3, ATXN7L1, BAG2, BAZ1B, BBS2, BBS7, BDKRB2, BET1, BKGD, BLTP2, BMP2K, BRCA1, BRD8, BRI3BP, BRMS1L, BRWD3, BTC, BTN3A1, BTN3A2, BTN3A3, C1GALT1C1, C1orf116, C1orf50, C2CD5, C6orf89, C9orf40, C9orf85, CA5B, CACUL1, CALR, CAMKMT, CAMTA1, CARD8, CASP2, CASP9, CBR4, CBX1, CBX8, CCDC110, CCDC121, CCDC125, CCDC127, CCDC91, CCNDBP1, CCSER1, CD164, CD2AP, CD46, CDC26, CDC42BPA, CDC6, CDC7, CDIN1, CDK14, CDK6, CENPQ, CEP162, CEP290, CEP57L1, CEP83, CEPT1, CETN3, CFDP1, CHD3, CHORDC1, CIAO1, CKAP5, CLASP2, CLCC1, CLDND1, CLYBL, CMBL, CNKSR3, CNOT1, CNTLN, COG5, COG6, COG8, COMMD10, COMMD3, COPA, COPB2, COQ2, COQ5, CPAP, CPNE1, CPNE8, CREB1, CRIPT, CRNKL1, CROT, CRYBG3, CRYZ, CSE1L, CSTF2T, CTCF, CTDSPL, CTR9, CTTNBP2, CUL4A, CUL4B, CWC27, CYP20A1, CYP4V2, DARS2, DAXX, DBT, DCAF12, DCAF17, DCAF6, DCAF7, DCPH1, DCUN1D4, DDX17, DDX23, DDX60, DDX60L, DFFA, DGKH, DHFR, DHX36, DIAPH2, DIS3L2, DLG1, DMXL2, DNAI4, DNAJA1, DNAJB4, DNAJC10, DNAJC13, DNAJC16, DOCK7, DOCK9, DPAGT1, DPY19L3, DPY19L4, DPYD, DST, DTNA, DTWD2, DTX3L, DUSP16, DUSP18, DUSP19, DUT, DYNC1I2, DYNC1LI2, DYNC2H1, DYNC2I1, DYNLL1, EARS2, EDEM3, EFCAB14, EFCAB7, EFR3A, EHBP1, EIF2AK3, EIF2B2, EIF2B3, EIF2B5, EIF4A2, ELMOD2, ELMOD3, ELOVL6, ELP2, EMC2, EML4, ENTPD4, EPB41, EPB41L1, EPB41L5, EPG5, ERAP1, ERCC8, ERGIC2, ERI2, ERLIN1, ERMP1, ESF1, ESRP1, ETNK1, EXD2, EXOC1, EXOC4, EXOC5, EXOC6, EXOC6B, EXTL2, FAABTP, FAM114A1, FAM114A2, FAM13B, FAM149B1, FAM50A, FAN1, FANCC, FANCG, FANCL, FARP2, FAT1, FBXL4, FBXO16, FBXO22, FBXO5, FBXO8, FBXW2, FCF1, FDPS, FER, FIG4, FIGNL1, FKBP15, FKBP3, FKBP4, FKTN, FN3KRP, FNBP1L, FNDC3A, FNDC3B, FOCAD, FPGT, FRA10AC1, FRYL, FUT8, G2E3, GABPB2, GALNT10, GANC, GART, GAS2, GCA, GDAP2, GDPD1, GEMIN5, GEMIN8, GFM2, GGH, GGPS1, GIT2, GK5, GLCE, GLE1, GLG1, GLMN, GLS, GMCL1, GNL3L, GNPAT, GOLIM4, GOLPH3L, GOSR2, GPD2, GPHN, GPR137B, GPR155, GPR37, GPSM2, GRB10, GSAP, GSTCD, GTF2H5, GTF2I, GUCY1A2, HACD2, HDAC1, HDAC2, HDHD2, HDLBP, HDX, HEATR1, HEATR3, HEATR5A, HEATR5B, HELLS, HELQ, HEMK2, HERC4, HEXIM1, HGSNAT, HIBCH, HMBOX1, HNRNPA2B1, HNRNPH3, HNRNPU, HOOK3, HPS3, HPS5, HSD17B4, HSDL2, HSPA8, HSPE1, HTT, IBTK, ICE2, IFIH1, IFNAR1, IFT122, IFT80, IFTAP, IGF2R, IL17RA, IMMP2L, IMMT, INIP, INPP4B, INTS4, INTS6, INTS7, INTS9, INTU, IPO11, IPO7, IPO8, IPO9, IQGAP1, IRF2, IRF2BP2, IRF6, ITPR2, ITSN1, IVNS1ABP, KANK1, KANSL1L, KCTD16, KDELR2, KDM1A, KDM4A, KIDINS220, KIF16B, KIF1B, KIFAP3, KLHL8, KLHL9, KNTC1, KPNA1, KRIT1, KSR1, KTN1, LARP4, LARS2, LEPROTL1, LIG3, LIMD1, LIPA, LIPT1, LMAN2L, LMBR1, LMLN, LMNB1, LONP2, LPP, LRBA, LRP6, LRPPRC, LTA4H, LTN1, LYRM7, LZIC, M6PR, MACF1, MACIR, MAGOHB, MANBA, MAOB, MAP2K4, MAP3K4, MAP7, MARVELD2, MAT2A, MATN2, MB21D2, MBTD1, MCCC2, MCTP2, MCTS1, MCU, MDH1, ME1, MED11, MED17, MED23, MEGF8, MEST, METAP1, METTL15, METTL25, METTL4, MFSD1, MFSD8, MICU1, MICU2, MINPP1, MIPOL1, MLH1, MLLT3, MLYCD, MMS22L, MON2, MORC4, MOSPD2, MPDZ, MPHOSPH6, MPI, MPV17, MRPL1, MRPL19, MRPL48, MRPS14, MRPS30, MRPS5, MSH2, MSH3, MSL3, MSMO1, MTCH2, MTERF3, MTHFD1, MTIF3, MTNAP1, MTOR, MTR, MTRF1, MTRR, NAP1L4, NARS2, NAV2, NBN, NBPF1, NCAPD2, NCAPG2, NCBP1, NCSTN, NDUFB5, NEK11, NEK7, NEK9, NEMF, NF1, NFS1, NFXL1, NFYA, NHLRC3, NHS, NIPAL3, NME7, NMNAT1, NMRK1, NNMT, NNT, NOC3L, NOL8, NOP9, NPEPPS, NPNT, NPRL2, NQO1, NREP, NRG1, NSF, NSUN4, NUDCD3, NUP133, NUP160, NUP205, NUP43, NUP50, NVL, ODF2L, OMA1, OPA3, OPHN1, ORC2, OSGEPL1, OTUD6B, OXR1, P4HA1, P4HA2, PAAF1, PABIR1, PAF1, PAK2, PANK2, PAQR8, PARG, PARP1, PARP14, PBRM1, PCDH9, PCMTD1, PCNA, PCYT1A, PDCD6IP, PDE5A, PDE8A, PDS5A, PEX26, PGAP2, PGM2, PGM3, PHAX, PHF14, PHF20L1, PHF6, PHKA2, PHKB, PHLDB2, PICALM, PIGF, PIGN, PIGU, PIGV, PIN4, PIR, PJA1, PKNOX1, PLA2G4C, PLCG2, PLCH1, PLEKHA8, PLEKHB1, PLSCR4, PMS1, PNPO, POLA1, POLR1B, POLR3B, POLR3D, POT1, PPARA, PPFIBP2, PPID, PPIL3, PPM1D, PPP1R12B, PPP1R9A, PRDX3, PREPL, PRIM2, PRKAA2, PRKCA, PRKCI, PRKCZ, PRKDC, PSD3, PSMD5, PSTK, PTCD2, PTCD3, PTK2, PTPRD, PUS10, QSER1, RAB10, RAB23, RAB2B, RAB4B, RAB8A, RABIF, RABL3, RACGAP1, RAD50, RAD51C, RALGAPB, RANBP2, RAPGEF6, RASA1, RASSF4, RB1, RBL1, RBL2, RBM41, RBM4B, RDX, REEP3, REEP4, RER1, RFC1, RFX6, RHBDD1, RIC8B, RIF1, RMND1, RNASEH2B, RNASEL, RNF128, RNF14, RNF170, RNF20, RNGTT, ROCK2, RPA1, RPAP2, RPAP3, RPE, RPS27L, RPS6KC1, RTTN, SACM1L, SACS, SAMD12, SAMD9, SANBR, SASS6, SATB1, SATB2, SBF2, SCARB1, SCFD1, SCLT1, SCYL2, SDAD1, SEC22A, SEC23B, SEC23IP, SEC31A, SECISBP2, SEMA4F, SENP7, SERINC3, SF3B3, SFXN2, SIRAL1, SIRT5, SKAP2, SKIC3, SLAIN1, SLC12A8, SLC22A5, SLC25A30, SLC25A43, SLC27A2, SLC30A5, SLC33A1, SLC35A1, SLC35A5, SLC35B3, SLC35D1, SLC35D4, SLC35E2B, SLC35F5, SLC36A1, SLC38A6, SLC39A10, SLC41A2, SLC44A1, SLC4A7, SLC5A3, SLC9A7, SLMAP, SLX4IP, SMARCAD1, SMC1A, SMC2, SMC4, SMCHD1, SMCO4, SMUG1, SMYD2, SNAPC3, SNUPN, SNX1, SNX14, SNX16, SNX24, SNX25, SOAT1, SORBS1, SOX6, SPG11, SPTSSB, SQLE, SRBD1, SRSF4, SRSF6, SS18L1, SSPN, ST6GAL1, STAMBPL1, STARD13, STAT2, STEAP1, STEAP2, STIP1, STK3, STMN1, STRBP, STT3A, STT3B, STX17, STX7, SUCLA2, SUCLG1, SUDS3, SUGT1, SUMF2, SUN1, SUPT7L, SUZ12, SWT1, SYNJ2, SYNJ2BP, TADA2A, TAF2, TAF8, TANGO6, TAOK3, TARBP1, TARS2, TBC1D2B, TBC1D32, TBC1D8B, TBCK, TCAIM, TDRD7, TDRKH, TEAD1, TERF1, TEX2, TFB1M, TFCP2, THNSL1, THOC2, THOC3, THSD7A, THTPA, TIA1, TIMELESS, TIMM10B, TM2D1, TM2D2, TM7SF3, TMEM106C, TMEM126B, TMEM131, TMEM138, TMEM14A, TMEM165, TMEM168, TMEM181, TMEM182, TMEM184C, TMEM218, TMEM230, TMEM237, TMEM245, TMEM25, TMEM41B, TMEM43, TMEM45A, TMTC3, TMX3, TNFRSF11B, TNPO3, TNS3, TOMM40L, TOP1, TOR1B, TP53BP1, TPK1, TPP2, TRAF1, TRAK2, TRAPPC11, TRAPPC2, TRAPPC4, TRAPPC6B, TRIM32, TRIM44, TRIM56, TRIM59, TRIM65, TRIO, TRIP11, TRMT10A, TRMT13, TRMT1L, TRMT44, TRMT61B, TRMT9B, TRNT1, TRPM7, TSEN2, TSGA10, TSLIG3A, TSLIG3B, TTC17, TTC21B, TTC39B, TTF2, TTI1, TTLL5, TUBE1, TUBGCP4, TXLNG, TXNDC16, TXNL1, UACA, UBA3, UBA6, UBAP2, UBE2A, UBE2Q2, UBE2T, UBP1, UBR1, UBR2, UBXN4, UBXN8, UFSP2, UGGT1, UGP2, UGT8, UMAD1, UNC13B, UNG, UPF2, USO1, USP10, USP24, USP28, USP32, USP33, USP40, USP45, USP48, USP54, UTP14C, UTRN, UVSSA, VAV3, VEZT, VIPAS39, VKORC1L1, VLDLR, VPS13A, VPS13B, VPS13C, VPS13D, VPS35, VPS36, VPS41, VPS45, VPS8, WARS2, WDHD1, WDR36, WDR41, WDR48, WDR91, WDSUB1, WIPF2, XPO1, YIPF4, YWHAG, ZBED8, ZBTB26, ZBTB44, ZC3HAV1, ZC3HC1, ZDHHC13, ZDHHC2, ZDHHC21, ZDHHC23, ZFAT, ZFX, ZFYVE1, ZFYVE16, ZMAT2, ZMYM4, ZNF146, ZNF189, ZNF236, ZNF248, ZNF260, ZNF268, ZNF28, ZNF280D, ZNF320, ZNF33A, ZNF41, ZNF449, ZNF480, ZNF506, ZNF512, ZNF518A, ZNF594, ZNF619, ZNF621, ZNF630, ZNF638, ZNF641, ZNF678, ZNF718, ZNF737, ZNF74, ZNF891, ZSCAN26, ZW10
